Paper: PMC8107224
Source: Rummagene, which extracts columns of genes from supplementary tables. Genes are given as human symbols even where the study used another organism, and not in the table's order.

Column: fmed-08-650231.nxml--Gene
Caption: of gene expression, the GTEx database was interrogated to filter variants which were eQTLs. **Table 5**  List of variants finally selectedFCGR2C, HSPA7SLC22A5CENPVGYPEABOGYPE, FREM3PIR
Genes (45): ABO, ACE2, ACKR1, ADORA2B, ATP2B4, C6, CD36, CD40LG, CISH, CR1, FCGR2A, FCGR2B, FUT9, G6PD, GNAS, GYPA, GYPB, GYPC, HBB, HMOX1, ICAM1, IFNAR1, IFNG, IL10, IL13, IL1A, IL1B, IL22, IL4, IRF1, LTA, NCR3, NOS2, PECAM1, RNASE3, SLC4A1, SPTB, TGFB2, TIRAP, TLR1, TLR4, TLR5, TLR6, TLR9, TNF

Column: fmed-08-650231.nxml--Gene_symbol
Caption: of gene expression, the GTEx database was interrogated to filter variants which were eQTLs. **Table 5**  List of variants finally selectedFCGR2C, HSPA7SLC22A5CENPVGYPEABOGYPE, FREM3PIR
Genes (10): ABO, ACE2, ACKR1, ADORA2B, FCGR2A, GYPB, IRF1, NOS2, SPTB, TLR4

Column: fmed-08-650231.nxml--Gene_symbol_input
Caption: of gene expression, the GTEx database was interrogated to filter variants which were eQTLs. **Table 5**  List of variants finally selectedFCGR2C, HSPA7SLC22A5CENPVGYPEABOGYPE, FREM3PIR
Genes (6): ABO, ACE2, ADORA2B, FCGR2A, GYPB, IRF1

Column: fmed-08-650231.nxml--eQTL_genes_associated
Caption: of gene expression, the GTEx database was interrogated to filter variants which were eQTLs. **Table 5**  List of variants finally selectedFCGR2C, HSPA7SLC22A5CENPVGYPEABOGYPE, FREM3PIR
Genes (5): ABO, CENPV, GYPE, PIR, SLC22A5
